Source: Rummagene, which extracts columns of genes from supplementary tables. Genes are given as human symbols even where the study used another organism, and not in the table's order.

Genes (23): BIRC5, CCL20, CCNA2, CCNB1, CCNB2, CCNE2, CDC20, CDC6, CDK1, CHEK1, DCT, KIF11, MCM4, PRC1, RFC3, RRM2, SERPINE2, SGK1, SOX10, TOP2A, TTK, TYR, TYRP1
Column: v1.xml-Table_2-Gene_ID

Paper: PMC5657445
